Gene lists read by software from the paper's tables and supplementary files (Rummagene). Names were converted to human gene symbols, whatever the organism studied; row order is not kept.

Genes (15): APOE B4GALT3 BCAM CEACAM16 DEDD EPHA1 EXOC3L2 HLA-DRA MS4A2 NECTIN2 PICALM SLC39A13 UFC1 USP21 WDR12
Column: 12883_2025_Article_4278.nxml-Table_3-GENE

Paper: PMC12211776
